Paper: PMC7334796
Gene lists read by software from the paper's tables and supplementary files (Rummagene). Names were converted to human gene symbols, whatever the organism studied; row order is not kept.

Column: ECAM2020-6317230.nxml--Gene
Caption: 62 AD-related target proteins, and the details of 62 AD-related targets are listed in **Table 2**  Information on AD-related targetsABCA1ABCB1ACHEADH1CADRA2CADRB2AHRALOX5APPBACE1BAXBCHEBCL2CALM1CASP3CASP7CDK5CHRM1CHRM2CHRM3CHRNA2CHRNA7CHUKCYP1A2CYP2A6CYP2D6CYP3A4DIO1ESR1F2F7FLT3GABRA1GABRA2GABRA5GSK3BHMOX1HTR2AIGF1RIKBKBIL10IL1BINSINSRKDRMAOAMAOBMAPK10METNOS3NR1I2PLAUPPARGPTGESPTGS1PTGS2RXRARXRGSLC2A4SOAT1TNFVEGFA
Genes (62): ABCA1 ABCB1 ACHE ADH1C ADRA2C ADRB2 AHR ALOX5 APP BACE1 BAX BCHE BCL2 CALM1 CASP3 CASP7 CDK5 CHRM1 CHRM2 CHRM3 CHRNA2 CHRNA7 CHUK CYP1A2 CYP2A6 CYP2D6 CYP3A4 DIO1 ESR1 F2 F7 FLT3 GABRA1 GABRA2 GABRA5 GSK3B HMOX1 HTR2A IGF1R IKBKB IL10 IL1B INS INSR KDR MAOA MAOB MAPK10 MET NOS3 NR1I2 PLAU PPARG PTGES PTGS1 PTGS2 RXRA RXRG SLC2A4 SOAT1 TNF VEGFA
